Paper: PMC7782745
Source: Rummagene, which extracts columns of genes from supplementary tables. Genes are given as human symbols even where the study used another organism, and not in the table's order.

Column: 42003_2020_1543_MOESM4_ESM.xlsx-FIG_9-Unnamed_0
Caption: a The number of leukocytes, granulocytes, mDC (HLA-DR+ CD**1**)  Supplementary Data 1
Genes (46): AURKA, AZU1, CCNA2, CCNB1, CCNB2, CCR1, CCR3, CD24, CDK1, CIT, CLU, DDIT4, FCGR1A, HIF1A, IFNGR1, IL1R1, IL1R2, IL1RN, IRAK3, ITGAM, JAK2, JAK3, LY96, MAFF, MAP2K6, MERTK, MMP8, MMP9, MPO, NFKBIA, PROS1, RAD51, RGS1, S100A8, SAMSN1, SATB1, SOCS3, THBS1, TLR1, TLR2, TLR4, TLR5, TLR6, TLR7, TLR8, VSIG4

Column: 42003_2020_1543_MOESM4_ESM.xlsx-FIG_9-Unnamed_6
Caption: a The number of leukocytes, granulocytes, mDC (HLA-DR+ CD**1**)  Supplementary Data 1
Genes (28): CCR7, CD244, CD247, CD274, CD28, CD3D, CD3E, CD3G, CD40LG, CD47, CD8A, CD8B, CPVL, CX3CR1, FGL2, FYN, GATA3, ICOS, IL23A, IL2RB, IL7R, ITK, LCK, LEF1, NLRP3, STAT4, TAP2, TGFB1
